Paper: PMC13814811 (part 1 of 2)
Gene lists read by software from the paper's tables and supplementary files (Rummagene). Names were converted to human gene symbols, whatever the organism studied; row order is not kept.

Column: 41417_2026_1084_MOESM8_ESM.pdf-0-ensembl_ID; 41417_2026_1084_MOESM8_ESM.pdf-0-gene_symbol
Genes (39): CTXND1 SPRR2F UCP1 HRH3 GRM3 CDKAL1 KASH5 CDH12 GBX1 CRABP1 DPYSL5 MAB21L1 E2F3 FABP7 GAL3ST3 KIF1A GPC2 CYP1A2 ZNF536 NKAIN1 ECEL1 MUC6 CRHR1 POU3F3 LCE3D FOXI1 TUBB4A MYT1L CYP2B6 PAGE2 TUBA3C TKTL1 SCN4A TMEM151B ST8SIA2 MAEL TMSB15A SIAH3 MAGEC1

Column: 41417_2026_1084_MOESM8_ESM.pdf-1-ENSG00000197376
Genes (32): SSX1 LDHAL6A FSD1 KCNB2 SBK1 MAGEC2 GABRG3 FAM171A2 SHD LOC124903372 DKKL1 PRAP1 GBA3 DIRAS1 NAA11 TMEFF1 GPR149 MAGEA8 SLC10A4 SLC38A4 TRPM3 VCX3A VASH2 UGT2A3 NMUR2 SPANXB1 HMX1 ID4 PRAME CTNND2 SELL MBOAT1

Column: 41417_2026_1084_MOESM8_ESM.pdf-1-Unnamed_0
Genes (31): GABRG3 CTNND2 PRAME TMEFF1 SPANXB1 ID4 VASH2 GBA3 DIRAS1 SLC10A4 GPR149 MAGEC2 NMUR2 MBOAT1 SELL VCX3A MAGEA8 DKKL1 SHD LDHAL6A NAA11 FSD1 FAM171A2 UGT2A3 SLC38A4 HMX1 SSX1 KCNB2 TRPM3 PRAP1 SBK1

Column: 41417_2026_1084_MOESM8_ESM.pdf-2-ENSG00000251226
Genes (34): SOSTDC1 PLPPR3 RNF182 PCYT1B SLC36A2 KRT1 PAEP MSI1 B4GALT6 CNKSR2 AQP5 BRSK2 B4GALNT4 DSG1 ARHGDIG DCHS2 COL26A1 KCNN1 ARMC3 DPYSL4 MEX3A ZMAT4 PTPRT BTN1A1 PHF21B DAB1 S100A7A SPRR2G SLC7A10 PCSK2 DPP6 RLN1 TDRD9 SEPTIN3

Column: 41417_2026_1084_MOESM8_ESM.pdf-3-ENSG00000250376
Genes (41): LGSN GPAT2 PIANP H4C5 TRPC3 MAGEB17 PANX3 PCDHA2 DLL3 MEX3B ATP13A5 FRRS1L KRT83 ASPNAT ZNF280A SLCO5A1 SHISA9 EFR3B NR1H4 CELF4 INSRR TMEM35A SLC29A4 LRRC4B RIMS4 CDH2 ADD2 CFAP65 ATP4A GLB1L3 ZFR2 LHX2 TUBB2B DPP10 CHGA DMRT3 PNMA6A SDK2 CA4 CTTNBP2 SLC7A3

Column: 41417_2026_1084_MOESM8_ESM.pdf-3-Unnamed_0
Genes (40): LRRC4B CDH2 SLC7A3 MAGEB17 SLC29A4 GLB1L3 CFAP65 SLCO5A1 CA4 RIMS4 EFR3B PNMA6A LHX2 DLL3 KRT83 NR1H4 TRPC3 DPP10 SHISA9 PANX3 PCDHA2 ZFR2 ASPNAT ATP13A5 TUBB2B H4C5 INSRR MEX3B CELF4 ZNF280A SDK2 FRRS1L CTTNBP2 CHGA TMEM35A PIANP LGSN DMRT3 ADD2 ATP4A

Column: 41417_2026_1084_MOESM8_ESM.pdf-4-ENSG00000130643; 41417_2026_1084_MOESM8_ESM.pdf-4-CALY
Genes (34): DRAXIN DUSP15 PDIA2 IGLON5 LRRC4C TMEM132E IGSF9 FFAR2 RAB3C WT1 OLFM2 SLC45A2 ST18 EGFR PCDHB3 RASL10A TPBGL EFNA2 KCNH8 C10orf90 PCDHA6 CBLN2 PKD1L1 HES7 SYN3 CHIA ELF5 IRGM FXYD7 TMEM179 GDAP1L1 DYDC2 JPH3 SOX4

Column: 41417_2026_1084_MOESM8_ESM.pdf-5-ENSG00000183798; 41417_2026_1084_MOESM8_ESM.pdf-5-EMILIN3
Genes (43): INSM1 KRT81 PLPPR5 LRRC55 HDGFL1 TAC3 ADGRB3 GRM7 TMEM121B HPCAL4 OR51B5 CDK5R1 CBX2 ZNF423 FBN2 ZCCHC18 ZCCHC12 LRP1B H2BW2 DCLK3 TEX101 ASTN1 CALCB H3C7 MPIG6B ZNF676 HBQ1 RPRM RDH12 ZNF492 SLC6A16 NRXN1 TP53TG3D POU3F2 TUBB3 PCDHB2 LAMP5 KRT79 KCNK2 PROKR1 IL20 KCNF1 H2BC7

Column: 41417_2026_1084_MOESM8_ESM.pdf-6-ENSG00000120057; 41417_2026_1084_MOESM8_ESM.pdf-6-SFRP5
Genes (35): EPHA8 ANKRD34B STEAP1B PHF24 NELL1 FAM78B PCDHB5 ASIC4 MYCN LRRIQ1 PAK5 CDH10 LRRTM4 CACNA1B GNAT1 SNAP25 CSMD3 CRACD PRR36 KLHL14 ELOVL4 KRT12 TEAD2 ADAMTS19 SNAP91 C2CD4B RADIL PCDHAC1 CXCL5 FAR2 FAM153A CADM2 KLK4 ENTREP2 YPEL1

Column: 41417_2026_1084_MOESM8_ESM.pdf-7-ENSG00000169760; 41417_2026_1084_MOESM8_ESM.pdf-7-NLGN1
Genes (43): DBN1 GPAM KALRN KRT78 TOX SLC5A12 SMTNL2 ANO3 CLDN11 MKRN3 APBB1IP PAK3 SCN1A MT3 ZNF300 ANKRD13B SEMA6C KCNG1 RLN2 ZNF541 CLVS1 KLF1 IL1B H2BC13 FMN2 HAPLN1 KCNJ11 NBPF4 PPM1E NHERF4 COL25A1 SHF ANKS1B LRRN1 PIMREG VCX SH3GL3 SLC9A4 BRSK1 LRRC7 TMEM169 PTX3 ATOH7

Column: 41417_2026_1084_MOESM8_ESM.pdf-8-ENSG00000134201
Genes (40): ST6GAL2 SEPTIN5 SFRP1 PNMT FAM227A PLEKHG4B H2BC8 HSD11B2 JAKMIP2 HEPACAM2 OR2B6 RNASE7 CAVIN4 RASL11B CADM4 KIAA1549 CCDC169-SOHLH2 LOC102724560 PDZD4 MGAT5B ANKRD33B IL17C CCDC85A ASCL1 PGLYRP2 TRIM36 ACSL6 CTXN1 ZNF578 TEKT2 RUNDC3A APBA2 PEX5L FBXL16 KLHL32 DCDC2 KHDRBS3 ELAVL4 CELF3 CLUL1

Column: 41417_2026_1084_MOESM8_ESM.pdf-9-ENSG00000259755; 41417_2026_1084_MOESM8_ESM.pdf-9-Unnamed_0
Genes (38): SAXO5 TMSB15B GNG3 ADAMTS7 POPDC1 HCN4 HGFAC ADAM11 C5orf58 PAPPA2 CFAP77 ARNT2 ANO2 SPRR1A POU4F1 PAQR6 DENND2A GRPR MARCHF4 BEND5 SHOX2 PAQR5 ZNF730 DNALI1 CXCL3 SLC6A4 TIGD3 BTNL9 MAP7D2 ASRGL1 RAB6B TGM1 GPR173 PROX1 CFAP91 MMP3 DLX5 CACNG4

Column: 41417_2026_1084_MOESM8_ESM.pdf-10-ENSG00000254872
Genes (33): SLC9A2 TLCD3B DCDC1 ACRV1 ST6GALNAC3 ELAVL2 RPH3A ZFP37 ANKRD45 SNX31 PRTFDC1 ATP6V0A4 ARK2C PSD2 HFM1 TMEM97 MAGEL2 CD24 PTN FIGN GRIA4 H3C12 SLC16A10 TMSB15C IGSF1 GRB14 CNIH2 KDM1B TUBA1A SMC1B H2AC13 COBL PPP1R1B

Column: 41417_2026_1084_MOESM8_ESM.pdf-10-LINC02688
Genes (33): ATP6V0A4 ANKRD45 TLCD3B SLC9A2 SMC1B IGSF1 ELAVL2 ACRV1 ST6GALNAC3 GRIA4 TMSB15B MAGEL2 PSD2 TMEM97 PPP1R1B FIGN ZFP37 SLC16A10 RPH3A H3C12 SNX31 PTN PRTFDC1 GRB14 CNIH2 HFM1 ARK2C COBL TUBA1A CD24 H2AC13 DCDC1 KDM1B

Column: 41417_2026_1084_MOESM8_ESM.pdf-11-ENSG00000225173; 41417_2026_1084_MOESM8_ESM.pdf-11-Unnamed_0
Genes (42): MYH7 ATP2B2 PURG NPAS3 APOBEC3B BACH2 PRDM16 KLK14 ACBD7 MYEF2 C3orf70 DNAH6 EFNB3 NTF3 CACNA1E H2BC17 IGSF11 PLAAT1 GNAZ TMC2 CBS KIAA0319 FIGNL2 CLGN IGFBPL1 RAP1GAP CARMIL2 TNNT1 GRIK4 STK33 PROCA1 IL1A CENPV BSN ITGA2B GAS2 ZDHHC19 SCN8A TRIM6 MEIG1 COL2A1 H2BC9

Column: 41417_2026_1084_MOESM8_ESM.pdf-12-ENSG00000222014; 41417_2026_1084_MOESM8_ESM.pdf-12-RAB6C
Genes (35): CCNP GPR156 SMO CLEC4F CCDC169 DEK C20orf96 DNAAF3 RCOR2 CYP26B1 SYCP2L DTX1 ANGPT1 NLGN4X C14orf132 IL17RD H3C8 WASF1 MNS1 KIRREL3 GPRIN1 CCDC188 ZSCAN16 VPS37D NREP COCH RALBP1 CDH20 SLC4A3 BEX1 GRM2 NPTX2 DLX6 NUDT10 ZNF695

Column: 41417_2026_1084_MOESM8_ESM.pdf-13-ENSG00000135747
Genes (37): OTOF CDHR2 GPR161 ZBTB8B NINL PODXL2 MAP3K15 ERV3-1 TEKT3 TCP10L DDAH2 MLLT11 IGFBP2 GSDMA H3C10 GJC1 MRS2 DOC2A LIPC ZNF454 BEAN1 MYCL PLEKHB1 STMN1 COL4A3 CHST10 RAB3IP GPLD1 AMH MEI1 C6orf52 SYCE2 HOXC9 PRTG CYP1B1 HEY1 SEPTIN12

Column: 41417_2026_1084_MOESM8_ESM.pdf-14-ENSG00000154127; 41417_2026_1084_MOESM8_ESM.pdf-14-UBASH3B
Genes (40): MGP H2BC15 JARID2 SRSF12 MARCKSL1 APOL4 AJAP1 SLIT1 ZNF713 RND2 SEC61G ZNF738 PLEKHG2 STAC ENHO TRO PAX6 CFAP61 RNF157 MARCHF10 WIPF3 AKNAD1 LINGO1 ENO3 KIAA1549L GRHL3 SCML2 LDLRAD3 ADRA2B CNIH3 H4C3 ROBO3 DNAH2 PCDHGB4 IQSEC3 FSD1L SPAG17 PHGDH DIPK1B GPT2

Column: 41417_2026_1084_MOESM8_ESM.pdf-15-ENSG00000141371
Genes (39): BEND3 ARVCF NKD2 CCDC112 ACAA2 CCDC138 XCL1 GRIK5 ACRBP KIF6 RAB11FIP4 PTTG2 TNFAIP3 PRKX CFAP45 PI15 GNB3 CCDC150 TMEM31 ASXL3 CCER2 KIF5C DBNDD1 RASSF2 TRIM46 FAM110B EGR3 ZNF610 VANGL2 KRABD2 RS1 IL17D ARL9 TMEM132A PGBD1 ZNF286A H2AC21 TET1 SOBP

Column: 41417_2026_1084_MOESM8_ESM.pdf-15-C17orf64
Genes (40): NKD2 ZNF286A TMEM31 XCL1 ZNF610 ARVCF CFAP45 EGR3 FAM110B ACRBP H2AC21 SOBP GRIK5 PI15 PTTG2 KRABD2 IL17D TNFAIP3 CCDC138 ACAA2 TRIM46 TMEM132A PRKX KIF6 RASSF2 BEND3 CCDC150 CCER2 ASXL3 CCDC112 TET1 GNB3 KIF5C ZNF117 DBNDD1 PGBD1 VANGL2 RS1 ARL9 RAB11FIP4

Column: 41417_2026_1084_MOESM8_ESM.pdf-16-ENSG00000232022; 41417_2026_1084_MOESM8_ESM.pdf-16-FAAHP1
Genes (35): TCAP FREY1 QRICH2 AKR1B1 KLHDC8A DNMT3B RNFT2 KCNN2 ZNF239 CHRNB2 PRICKLE1 LPCAT1 RNF144A ZNF850 H2BC18 NRIP3 TCF7L1 ANGPT4 FGF12 IL37 ZNF232 SPAG5 TMEM200C FMNL2 SPHK2 TTLL10 GDF11 SMIM45 DEPDC7 TMEM191C SPEF2 APOBEC3G ZSCAN2 CACNA2D2 HES6

Column: 41417_2026_1084_MOESM8_ESM.pdf-17-ENSG00000250510
Genes (39): NETO2 TRIM45 ATAT1 KIF21B FEZ1 ZNF711 STX3 LANCL2 ATP6V1C2 NPIPB2 ZNF519 SV2A H1-4 BUB1 CCNE2 GPSM1 USH2A GINS4 CXXC4 ADM5 KCNMB4 TMEM98 FAM184A SGO1 OTX1 ZNF254 GRIN2C IZUMO1 HCRTR1 MEIOC ETV4 SEMA5B SYNGR3 CHN2 TMEM88 CCDC136 CKAP2L INPP4A ZSCAN23

Column: 41417_2026_1084_MOESM8_ESM.pdf-17-GPR162
Genes (40): ZNF711 NETO2 NPIPB2 STX3 INPP4A MEIOC ADM5 CCNE2 TRIM45 TMEM88 SGO1 ATAT1 BUB1 CXXC4 KLHL23 GINS4 OTX1 KCNMB4 FEZ1 LANCL2 TMEM98 ATP6V1C2 SEMA5B CKAP2L H1-4 SV2A CCDC136 SYNGR3 ZNF519 KIF21B CHN2 USH2A FAM184A GRIN2C GPSM1 ETV4 ZNF254 IZUMO1 HCRTR1 ZSCAN23

Column: 41417_2026_1084_MOESM8_ESM.pdf-18-ENSG00000273230; 41417_2026_1084_MOESM8_ESM.pdf-18-Unnamed_0
Genes (35): ZNF93 PLS1 PLIN2 RIMKLB BRME1 YPEL4 TGFA CCNE1 PAIP2B GCK YJEFN3 CACNB3 ENKUR ACSM3 H4C11 SALL2 C6orf58 PDE9A H2AC12 CAND2 ZNF184 ABCG4 STOX1 KIF3C BASP1 LRTM3 PCDHB7 RUMY2 ZNF74 MPP2 CCDC40 RNF122 PHACTR1 TFCP2L1 RTN4IP1

Column: 41417_2026_1084_MOESM8_ESM.pdf-19-ENSG00000166503
Genes (33): KIAA1958 RASL10B CARMIL3 VWCE GDPD1 ZNF724 ZFP69B H3C6 SDK1 CA14 PMP22 ASGR1 SLC12A5 HCAR1 CATSPERQ FIRRM TPX2 CALML6 GAREM2 NUF2 NUP153 SKA1 TAC4 ALAS1 EPB41 MCF2L PHC1 CCT2 ODAD4 CCDC181 ALDH5A1 HSDL2 UBE2S

Column: 41417_2026_1084_MOESM8_ESM.pdf-20-ENSG00000088756
Genes (43): FBXO43 OSBP2 ZNF124 GREB1 ACKR5 AURKB FAXC ISL2 LRFN1 MYBL2 NCAPH NFIB C21orf58 CCDC34 RSKR CCDC77 RTN4RL2 MAST1 TAL1 GAL3ST4 BLM MCUR1 NCK2 NTAN1 HAUS6 ESPL1 ZNF892 CLSPN CFAP210 EIF2S3B KIF18B RFX3 SULT1C4 RIBC2 SLC22A14 CATSPERG BCL9 GLIS3 H2BC21 RNF125 KCNE5 PLAC8L1 CFAP43

Column: 41417_2026_1084_MOESM8_ESM.pdf-20-ARHGAP28
Genes (42): AURKB HAUS6 CCDC34 OSBP2 KCNE5 LRFN1 GAL3ST4 FBXO43 EIF2S3B CCDC77 RTN4RL2 NTAN1 RIBC2 MAST1 FAXC BLM SULT1C4 PLAC8L1 KIF18B SLC22A14 MYBL2 ESPL1 GREB1 GLIS3 TAL1 RSKR NFIB MCUR1 H2BC21 NCK2 ZNF124 CATSPERG NCAPH CLSPN C21orf58 ACKR5 RNF125 BCL9 ISL2 RFX3 CFAP43 CFAP210

Column: 41417_2026_1084_MOESM8_ESM.pdf-21-ENSG00000170264
Genes (34): ACR DPF1 CPLX1 GAS2L3 SANBR MCM10 TANC2 C17orf75 ZSCAN9 CDC25B PRR11 TMEM64 SLC41A1 IFTAP DNM1 STMN3 EPB41L3 KIF15 C2orf15 STPG1 ZBTB12 EDA2R GPSM2 SAPCD2 KDM6B REM2 PLEKHF1 MYLK2 LOC730098 ELOVL6 SPATA17 WDR54 ATP6V1G2 GPR137C

Column: 41417_2026_1084_MOESM8_ESM.pdf-22-ENSG00000166596; 41417_2026_1084_MOESM8_ESM.pdf-22-CFAP52
Genes (43): ANKRD46 DNMT3A ACOT13 PACC1 HIP1 SMPD3 CLIP2 ZNF43 RAB33A SOCS2 ZNF71 DNAAF1 PAXBP1 GGH PDE3B SH3BP5 TET3 PSMD11 RANBP9 ATL1 RUMY3 CCDC62 JADE3 RHOT1 S1PR3 E2F5 HDAC2 TIAM1 GRB10 CENPO MYCBPAP HASPIN TLE1 CDC25C ZNF165 ANKRD53 LRRC20 EFCAB10 CENPF ZNF92 CHRNA10 DLEC1 APOBEC3F

Column: 41417_2026_1084_MOESM8_ESM.pdf-23-ENSG00000215417; 41417_2026_1084_MOESM8_ESM.pdf-23-MIR17HG
Genes (39): NUP62CL ARHGAP42 RPIA NIPSNAP1 EZH2 RAP1GAP2 COL11A2 ZFTA EPX PCDHB15 ATAD5 ZNF285 LANCL3 NAALAD2 NHLRC1 NOL7 DDIAS SAPCD1 PRELID3A ZNF792 MAD2L2 CENPA CD83 MKRN2 TICRR PIF1 ACVR2B PTPRO RUMY4 MAP2K6 RDM1 GTF3C5 KIF18A TTK DYRK1B TEDC2 DSCC1 ZC4H2 TSEN2

Column: 41417_2026_1084_MOESM8_ESM.pdf-24-ENSG00000240445
Genes (44): FNBP1L MEX3D ORC6 ZNF681 MAP4K4 EIF4EBP1 NIPSNAP3B SH3PXD2B DNA2 ZNF260 ITGB1BP2 CREB3L4 ZNF462 PLPP5 MTMR4 MYH10 SASS6 TPMT RAC3 C18orf54 CBX1 ARHGEF15 GAB2 PSIP1 RAF1 PREX2 SSUH2 MAPK8IP1 PSRC1 CDCA8 GMNN KIF24 LRP12 TCF3 CACHD1 BMF OIP5 MACROH2A2 AK9 PPIL6 KIF20A MELK MGAT4A ZNF195

Column: 41417_2026_1084_MOESM8_ESM.pdf-24-FOXO3B
Genes (45): PSIP1 KIF20A MAPK8IP1 ZNF260 PLPP5 MYH10 RAF1 KIF24 ZNF681 PSRC1 EIF4EBP1 ZNF462 CDCA8 SASS6 ITGB1BP2 TCF3 BMF OIP5 LRP12 MELK ORC6 FNBP1L CREB3L4 AK9 MEX3D SSUH2 SH3PXD2B NIPSNAP3B PPIL6 DNA2 GMNN GAB2 ZNF195 RAC3 TPMT MTMR4 CACHD1 MGAT4A CBX1 PREX2 MACROH2A2 ARHGEF15 C18orf54 MAP4K4 TBC1D7

Column: 41417_2026_1084_MOESM8_ESM.pdf-25-ENSG00000120963
Genes (36): HMGB2 SLC35E2B C6orf62 ATP2A1 TRIM24 RPAIN EPCAM DENND5B CAP2 TIMCC SMOX HJURP LRRC37B TRAF4 MATCAP2 FAM184B ZNF761 H2BC5 FANCD2 NEDD4L CHEK1 STRBP TOP2B KSR1 FGFBP3 ZNF780B UBE2C PSPH CDCA5 ARHGEF19 NPIPA6 AUTS2 IKZF3 TDRKH PLCG1 GLIPR1L1

Column: 41417_2026_1084_MOESM8_ESM.pdf-25-ZNF706
Genes (35): FANCD2 GLIPR1L1 CHEK1 TDRKH FGFBP3 STRBP ZNF761 H2BC5 ZNF780B HJURP PSPH CAP2 TRIM24 PLCG1 TOP2B TIMCC MATCAP2 KSR1 TRAF4 IKZF3 RPAIN EPCAM CDCA5 C6orf62 AUTS2 FAM184B ARHGEF19 SMOX DENND5B ATP2A1 HMGB2 UBE2C LRRC37B SLC35E2B NEDD4L

Column: 41417_2026_1084_MOESM8_ESM.pdf-26-ENSG00000264324; 41417_2026_1084_MOESM8_ESM.pdf-26-Unnamed_0
Genes (39): SVBP BUB1B PAFAH1B3 HMMR KPNA2 KNSTRN PABPC1 EME1 MTFR2 VPS72 LPIN1 LIMD2 PABPC3 SATB1 TOP2A ZNF793 AADAT RBM38 TTC7B TWSG1 EFCAB5 HSF2 HDIP1 ESR2 MPHOSPH10 CSRNP2 ALMS1 LOXL3 STXBP4 TMTC4 EPB41L4B GKAP1 SIMC1 MGAT5 LMNB1 WDR35 TIGD4 BIRC5 TRIP13

Column: 41417_2026_1084_MOESM8_ESM.pdf-27-ENSG00000196912; 41417_2026_1084_MOESM8_ESM.pdf-27-ANKRD36B
Genes (39): DLGAP5 KLHL7 ZNF512 MTHFD2 VRK1 ZNF48 CKS2 KCNIP4 CNBD2 PLSCR3 CDCA3 F2R SMS ZNF595 CLCN5 RAPGEF5 IMMP1L CCDC18 TP53 CDHR3 CDC45 DNAAF4 SLC25A53 KIF4A CCDC13 CDKL5 HMGB3 CDC20 TBC1D1 DBF4B MMD SLC16A13 SSX2IP PDSS2 PSMC4 MDC1 ASAH2B ASNS KNL1

Column: 41417_2026_1084_MOESM8_ESM.pdf-28-ENSG00000151575; 41417_2026_1084_MOESM8_ESM.pdf-28-TEX9
Genes (47): CCNJ ZNF813 YWHAZ MTBP ZNF618 GPRASP3 FBXO5 CRAT CBX8 SPRY4 SKA3 GEN1 LIG3 XRCC2 AFAP1 ZNF253 GLTPD2 TUBB RPGR ZNF821 PLK4 QRSL1 FOXO4 FOXM1 KMT5C SUZ12 RAD51AP1 ATAD2 CENPS-CORT RAD54L TYMS TROAP SAXO6 ANKRD23 SSRP1 FOCAD CCDC121 NUSAP1 CEP78 C4orf46 WDCP CAPRIN1 CHD7 RAD18 BCORL1 NLK ACOX1

Column: 41417_2026_1084_MOESM8_ESM.pdf-29-ENSG00000127334; 41417_2026_1084_MOESM8_ESM.pdf-29-DYRK2
Genes (46): FAM8A1 CHML ABCD3 LRRC8B SUCO UTP6 ADGRA3 POP4 SGO2 ZNF84 SMC2 BCL7A NEK2 POLB RECQL4 SINHCAF CKAP5 SETMAR NONO MICAL1 MIS18A OSBP SLC25A29 TMPO JADE1 NT5DC2 TAF3 CCT4 TDP2 XPR1 KIF27 PLEKHA8 FBRSL1 RAD21 FANCB INCENP DHTKD1 WRAP53 PATZ1 CCDC14 CDC7 SAT2 TPRKB ANO8 GGCT ZBTB39

Column: 41417_2026_1084_MOESM8_ESM.pdf-30-ENSG00000250539; 41417_2026_1084_MOESM8_ESM.pdf-30-KRT8P33
Genes (48): SLC67A2 NUP88 TTYH3 CDR2L FIGNL1 NUMBL ENY2 CCDC88C FZD3 RCL1 HSPBP1 SMC6 DDX52 NAV1 NARF CACFD1 VAT1 VCF2 ZNF570 CCNF CENPI CAND1 PRKD3 DNHD1 CEP131 ZNF823 THOC5 CXXC1 PSMC3IP ARHGAP39 ING1 ING4 GIT1 DEPDC1 CDK2 PATL1 H1-10 KDM6A MCM7 FARP1 C19orf47 CCT6A PASK SEPHS1 FXR2 LRP3 ZBED3 ANKRD16

Column: 41417_2026_1084_MOESM8_ESM.pdf-31-ENSG00000235078
Genes (42): TSACC ZNF736 MORC2 CHTF18 TUFT1 ZNF75A RBM17 FEN1 NAGK SERTAD2 CCNB2 TMEM147 ZKSCAN3 TIA1 KIF2C ZNF250 CEP76 FANCI PDXP ZNF345 PLK1 PDSS1 KIFC1 PUM3 PIGM RFC4 MBTD1 ZNF594 CAMSAP1 URI1 DYNLT3 ERCC6L MRPL30 ZFP14 NCOA1 LAPTM4B TBC1D16 PHF14 ECT2 SOX12 CTPS2 ZNF428

Column: 41417_2026_1084_MOESM8_ESM.pdf-31-Unnamed_0
Genes (43): TUFT1 NCOA1 URI1 PHF14 PUM3 PIGM TMEM147 ERCC6L SOX12 CCNB2 LAPTM4B DYNLT3 ZNF345 RBM17 ZNF75A CEP76 ZNF250 CTPS2 TSACC PDSS1 MORC2 PLK1 SERTAD2 TBC1D16 RFC4 PDXP TIA1 ZNF594 ZNF736 FANCI CHTF18 RGS5 ZFP14 CAMSAP1 MBTD1 MRPL30 KIF2C NAGK FEN1 KIFC1 ZKSCAN3 ZNF428 ECT2

Column: 41417_2026_1084_MOESM8_ESM.pdf-32-ENSG00000183814; 41417_2026_1084_MOESM8_ESM.pdf-32-LIN9
Genes (50): FAM117B RACGAP1 BRF2 ZNF579 FEM1A PRPF19 CHEK2 SEMA4F CCZ1B SP4 DNAJC9 TTC39C REXO5 ACTMAP CCDC117 ZNF669 POU6F1 KIN SPINDOC MSH2 NAT10 DEPDC1B DNAJC10 THOC1 SSBP3 SLC19A1 UBE2T NDC80 CEP72 ZNF566 NLN CCDC86 KLHL24 ASF1A ZMYND11 PFAS HAUS5 SLC4A7 C2orf68 SIPA1L3 EAF1 MRPL53 RRP1B ZNF664 CDH24 UBR5 BRPF1 NUP160 CSTF2 EHMT2

Column: 41417_2026_1084_MOESM8_ESM.pdf-33-ENSG00000180198; 41417_2026_1084_MOESM8_ESM.pdf-33-RCC1
Genes (47): FAM241B FANCA RYBP SMARCC1 PPM1D SETDB1 FKBP4 MED19 SNAPC3 DHX40 QSER1 SPC25 COPRS DMAC1 AP1S2 ZFP62 NCAPG PNPT1 DVL2 CTTNBP2NL PTBP2 ARHGEF7 SRR KIF22 RCN1 CACYBP HTRA2 ZNF480 ZNF670 DTNBP1 DNAJC24 MRPS21 SNRPG ANKS6 SETD5 USP46 CEP128 ORC1 CDR2 DDHD1 YIF1B FANCC BORA EFNA4 PRC1 FGD1 CDC6

Column: 41417_2026_1084_MOESM8_ESM.pdf-34-ENSG00000164934; 41417_2026_1084_MOESM8_ESM.pdf-34-DCAF13
Genes (48): ILF2 DDHD2 GDI2 TRAIP TONSL DLG3 SPATA33 TRMT61B MGST3 POLR2K RHOQ PFDN2 RNASEH2A MTCL2 SPAST LRWD1 NEMP1 RMI1 POU2F1 TRIM37 PRR14L FANCG PEBP1 STIL APIP MASTL DDX39B ARHGAP11A ZNF397 TBC1D31 VHL KIDINS220 GTSE1 PCNT SMARCA4 HROB IFT20 TCF7L2 COPA CKS1B FANCF TMEM44 NEURL4 POGZ PLEKHG1 TTF2 TULP3 ZNF627

Column: 41417_2026_1084_MOESM8_ESM.pdf-35-ENSG00000123908; 41417_2026_1084_MOESM8_ESM.pdf-35-AGO2
Genes (51): KIF11 ANP32E TTF1 PTCD3 POLA1 GTPBP4 KIF23 YAE1 ZNF398 RPGRIP1L USP1 TXNDC9 WDR3 HAUS1 B4GALT3 TRIT1 UBAP2 HTATSF1 BZW2 KRABD3 TPGS2 PAK4 NSD2 SAAL1 PLD3 DNAAF2 ZNF3 GMCL1 NUDCD1 RB1CC1 CCDC142 PAIP1 FBH1 FAM222B GNA12 BPHL FAAP24 ATL2 TNFAIP1 NGLY1 WDHD1 MALT1 HENMT1 MED17 CEP89 SUV39H2 SPIN1 IRGQ ECHS1 STIP1 SNRNP200

Column: 41417_2026_1084_MOESM8_ESM.pdf-36-ENSG00000115421; 41417_2026_1084_MOESM8_ESM.pdf-36-PAPOLG
Genes (55): HACE1 PI4KA CBX3 ZKSCAN8 HACL1 B3GNT2 RRP1 INTS8 SAMD4B WDR19 CNTRL ABRACL CEP95 CPSF6 MIS12 RCC2 SS18L1 ZNF138 OBI1 BRD3 DHX33 SNRPA HSDL1 YEATS2 NRAS TIMM10 UNK ZNF623 VMA12 C7orf25 PARPBP CEP135 MTF2 ERAL1 PDCD2L MRPL16 EIF2AK3 SMYD5 SIKE1 KRAS AMER1 CYTH2 FIZ1 GCFC2 IFT81 DGKZ PELP1 RAB11FIP3 ANKRD26 C1orf159 RAD51C ZNF765 ACTL6A FAHD2A GTF3C2

Column: 41417_2026_1084_MOESM8_ESM.pdf-37-ENSG00000155592; 41417_2026_1084_MOESM8_ESM.pdf-37-ZKSCAN2
Genes (57): GTF2H4 UPF2 FAM168A POLR2D LMTK2 KNOP1 BAG6 MAP3K10 XTBD1 SLC25A33 VARS1 ZNF674 CCT5 SSH2 TIMM50 ZMIZ2 TP53BP2 VPS37C PARG TAF2 FBXO11 IVNS1ABP ZBED4 POLR1A YWHAQ FAM168B FBL ZNF146 SNAPC4 PARD3 ACLY CNTROB MRPL19 EIF5B ZNF638 CLP1 TOP3A AAK1 MRPL9 SWT1 ZNF8 ACYP1 AGBL5 MEX3C DOT1L MORN2 PDRG1 CENPL SCAI AUP1 ATP11C ZNF567 PIN4 WDPCP FBXO3 DNAAF10 CHD3

Column: 41417_2026_1084_MOESM8_ESM.pdf-38-ENSG00000164610; 41417_2026_1084_MOESM8_ESM.pdf-38-RP9
Genes (55): RABL2A UQCRFS1 ZNF786 SMARCB1 CPSF4 ZNF22 PNO1 COA5 GOSR1 TEFM FBXO45 IFT22 CSNK1E HSPBAP1 MMACHC SIAH1 TIMELESS TRIM44 CCDC126 TSPYL4 NLE1 STK35 PI4KB PAGR1 SLC37A3 LTV1 RBBP4 DCLRE1B COMMD9 ZSCAN29 WDSUB1 PRUNE1 MAGED2 DROSHA MTA2 PRR3 UBXN2A FANCL RCAN3 DHX57 EML4 DPH5 ATXN7L3B MIIP DUSP12 CCT7 DYNC1LI1 LRRC40 EXTL2 ODF2 NASP TATDN1 KDM3A RBM28 SPDL1

Column: 41417_2026_1084_MOESM8_ESM.pdf-39-ENSG00000125633
Genes (55): LCORL RBMXL1 CFAP36 YWHAE CPSF3 RPA1 NUDT5 GTF2IRD1 GXYLT1 CAD GDAP2 BSCL2 CNOT3 PSMD4 PROSER1 AVL9 LIN37 NCBP3 CPAP POLDIP2 DBF4 ADNP DLGAP4 DOCK7 NUP85 NCBP1 TAOK1 LLGL1 CDK19 DCAF16 SF3B4 UBE2O BAZ1B FAM89B SLC4A2 ATN1 DRC4 SUN1 H2AZ2 SHQ1 MAGOHB LSM2 FLAD1 KIAA0753 ZNF696 CCDC90B ZNF2 CRLF3 ARL14EP COPG2 CIAO1 TBC1D24 TOPBP1 SMARCE1 THUMPD3

Column: 41417_2026_1084_MOESM8_ESM.pdf-40-ENSG00000177084; 41417_2026_1084_MOESM8_ESM.pdf-40-POLE
Genes (57): DCTN1 UBA2 DDX20 ELP1 PLD2 TUBD1 RPRD2 PPM1G SECISBP2 USP39 NUP62 MED12 SEC13 NDUFAF6 SAP130 ZPR1 AP4M1 UBQLN4 MITD1 DPH2 SENP3 IFT88 NAE1 OXSR1 NDC1 ZNF473 KHDRBS1 AGO1 FNTA BRD9 UTP4 CNOT11 DNAJC2 NUP93 DUS4L RBMX CARM1 USP14 PRDM15 RMND5A MRPS9 CAMKMT CDC42SE1 KDM2B ZNF766 WDR74 PRPF38A DDX1 AIMP2 INTS15 TFAP4 ZNF527 TTC3 CEBPG ZBTB40 DEPDC5 ILF3

Column: 41417_2026_1084_MOESM8_ESM.pdf-41-ENSG00000040341; 41417_2026_1084_MOESM8_ESM.pdf-41-STAU2
Genes (58): SNRNP27 METTL6 MKS1 AKT2 TSLIG3A SLC25A14 TADA2A CSTF3 TXLNG TBCCD1 UPF3B HNRNPA0 HUS1 CELF1 HNRNPUL1 UQCC6 ZMYM3 SRSF1 ARMCX5 GABARAP PACRGL H3-3B MRPL35 DGUOK HNRNPM TNPO2 GTF2B HARBI1 MRPS6 DYNLL2 DHX16 MARCHF5 METTL2B PDCL3 PRPSAP2 HMGN4 WIPI2 SYNRG SSR2 PRRC2A UMPS TNPO3 H3-3A NKIRAS2 COP1 HNRNPAB CDC123 CHD4 E2F6 BOD1 ABCF1 CRIPT CALM2 NSRP1 PRPF3 SMPD4 AKR1A1 ZWILCH

Column: 41417_2026_1084_MOESM8_ESM.pdf-42-ENSG00000181090; 41417_2026_1084_MOESM8_ESM.pdf-42-EHMT1
Genes (57): RBM4B HNRNPA2B1 STAMBP GPN1 HNRNPA3 NCOA5 RBM4 BRD8 CLASP1 CSDE1 CNOT8 METTL2A ZNF207 GSK3A TTI1 MTNAP1 GNL2 ERCC3 DHX9 DBR1 BANP ZBTB17 CASP2 SUPT5H GNB1 SRSF7 UBTD2 VTA1 ELAVL1 KANSL3 MAPK8 TOP1 SRRT DPF2 MTIF2 CNOT10 GDI1 AMMECR1L TTC31 ZNF24 ZNF200 GMEB1 TSN SFPQ ZBTB8A TBCD DDB1 PGS1 HCFC1 GTPBP10 PPP5C ZFPL1 INIP NOC2L KHSRP RMND1 NOL8

Column: 41417_2026_1084_MOESM8_ESM.pdf-43-ENSG00000146872; 41417_2026_1084_MOESM8_ESM.pdf-43-TLK2
Genes (58): NDUFAF7 SUPT6H ZDHHC16 CAPZB HNRNPL WDR20 BCAS2 L3MBTL2 RXRB CSNK2A2 RBM23 TSLIG2 HNRNPH3 HNRNPK ARMH3 NOL11 SUPT7L SAR1B HNRNPLL SEC24B VPS39 PPP6R2 UBE2D3 MAX CPSF7 NSUN4 RNF41 FOXK2 NRF1 ADPGK HNRNPU RPP14 GBF1 TADA2B SMARCD1 RNF10 SPATA2 KIAA0319L COPS7A TCTN3 SLC4A1AP PGGT1B YIPF4 IWS1 SLC39A9 CDC42 CALCOCO2 COX15 ADSS2 WIZ EWSR1 SKP1 TARDBP IFNAR1 USP15 GABPB1 PTBP1 RNF114

Column: 41417_2026_1084_MOESM8_ESM.pdf-44-ENSG00000214046; 41417_2026_1084_MOESM8_ESM.pdf-44-SMIM7
Genes (58): CYREN SLC30A5 CIAO2A PURA MIA3 CISD2 HELQ DCAF5 BORCS7 COG2 LEPROTL1 NSMAF TBC1D22B FBXO7 LACTB PPM1A METTL25 UBE3B GHITM NRDE2 GPR108 CAPZA2 TMEM87A NT5DC1 KEAP1 ARPC5 METTL17 TOR1B MED4 SAP18 PTP4A2 NDUFAF1 TXNDC15 RHOA SMIM15 PRKAB1 ZFAND3 TCF25 SEL1L C6orf89 MAP1LC3B EXOSC7 SNU13 TRPC4AP ASB8 TENT2 WDR83OS MFSD8 ATG3 ETFA CASP3 MAP3K2 KDELR1 MOCS2 TBC1D17 FBXO31 DAZAP2 TM9SF3

Column: 41417_2026_1084_MOESM8_ESM.pdf-45-ENSG00000137275; 41417_2026_1084_MOESM8_ESM.pdf-45-RIPK1
Genes (58): CNST ZMYM5 JAK1 LONP2 OCIAD1 POLR3GL SNX14 RIOX2 RNF6 MUL1 DNAJB12 OPA3 DELE1 SNX5 ERP44 SELENOO NAPA RBCK1 MRPL57 DENND4A ANAPC16 HPS1 ATG2B PLEKHB2 OSTF1 DDRGK1 ZNF584 CDC42SE2 SLC25A16 NAPEPLD SLC12A9 NUCB1 RHBDD1 MFSD11 WBP1L NTPCR LEMD2 SNX1 PRKAA1 PYCR2 BTBD9 HIBADH TMED10 ISCU RNH1 PRR13 NR1H2 TRAPPC6B STX4 ATAD1 SLC25A38 OAZ1 TBC1D22A ARLN CREBL2 VTI1B RFT1 VPS52

Column: 41417_2026_1084_MOESM8_ESM.pdf-46-ENSG00000173418; 41417_2026_1084_MOESM8_ESM.pdf-46-NAA20
Genes (57): PPP1R7 HEXIM1 TBCK CAPNS1 SAYSD1 EMC7 SNX33 SPCS3 ALG5 DENND1B EVI5L LRRC28 WHAMM GMPR2 ADIPOR1 ERCC5 MBNL1 TXNDC11 EIF2D LEPROT B4GALT7 MCPH1 ACYP2 AMFR UBC ZNF276 TUBGCP6 CNIH1 SRSF5 RRP36 PIAS1 TOR3A OGFR IVD CYB5R3 MAST3 DIS3L POMP TMED7 TMEM120A EGLN1 TMEM14C DSTN CHMP4A CHPF2 PCGF5 RPL10A MON1A KBTBD3 TMBIM6 VMA21 NUB1 CHMP7 XKR8 ARFGAP3 PGBD4 SELENOT

Column: 41417_2026_1084_MOESM8_ESM.pdf-47-ENSG00000138767
Genes (56): HCFC2 APRT RAB13 SYNGR2 FBXO25 TRIM23 SDHD KBTBD7 MAPK14 CTBS MANBA SNX21 POLK GSS AP2M1 RIT1 ITFG1 PIGV TSPAN3 ERMAP IFT25 EEF1B2 DUSP22 MAN1B1 STX12 REEP3 UFSP2 DHRS4 STX16 TMEM143 SETDB2 CINP TOGARAM1 NSF GNB5 DALRD3 NDUFB8 APEH CARNMT1 DNASE1L1 PPA2 HSD17B12 CASP9 NAGPA COQ10B HACL2 PSEN2 RPL13A ABHD5 CHMP6 DESI1 H6PD TSPAN14 RPL4 UBR2 MAN2B1

Column: 41417_2026_1084_MOESM8_ESM.pdf-47-CNOT6L
Genes (57): ERMAP MANBA POLK CHMP6 KBTBD7 RPL13A AP2M1 NSF STX12 PSEN2 SNX21 DHRS4 HOMEZ COQ10B DALRD3 RAB13 CINP HACL2 MAN2B1 SYNGR2 TMEM143 EEF1B2 IFT25 DESI1 NDUFB8 SETDB2 HCFC2 GNB5 GSS APEH CTBS CASP9 ITFG1 PPA2 UFSP2 PIGV DNASE1L1 TOGARAM1 DUSP22 TRIM23 NAGPA MAN1B1 REEP3 UBR2 TSPAN3 TSPAN14 ABHD5 STX16 H6PD APRT RPL4 CARNMT1 HSD17B12 SDHD RIT1 MAPK14 FBXO25

Column: 41417_2026_1084_MOESM8_ESM.pdf-48-ENSG00000131507; 41417_2026_1084_MOESM8_ESM.pdf-48-NDFIP1
Genes (56): TMEM243 OXA1L CD63 LRRFIP1 DCTN6 FAM161B RPS5 TMEM14A PPTC7 LRPAP1 BIRC2 ETFDH PLA2G15 ACSF3 VAMP3 SHFL JKAMP DUT USP4 RPL36AL PGLS BLOC1S2 ATP5F1E CHCHD7 TBL1XR1 MYO1C TMEM115 ZNF688 RPL21 STOML1 PIK3CB BTF3 RNASEH2B FBXO9 ZDHHC20 TOLLIP ARHGAP5 TMBIM4 TMEM9B HEXB RMDN3 TAX1BP3 ARID4A CARF GNPDA1 BRMS1L CLK1 RPS18 KBTBD6 ST6GALNAC6 RPLP0 VPS9D1 RPS2 KCTD20 GTF2E2 DNM2

Column: 41417_2026_1084_MOESM8_ESM.pdf-49-ENSG00000117305; 41417_2026_1084_MOESM8_ESM.pdf-49-HMGCL
Genes (54): GBE1 ARL1 PPIL3 RING1 MTMR10 TOB2 PPIC PHKB ACSL3 KCTD3 TMCO4 CFAP97 SRI BTG1 EXD3 CENPB GALNT2 LYPLAL1 MFSD1 TK2 LAMTOR3 MMAB INTS10 CLN5 SDCCAG8 IBTK TNFAIP8 ZBTB22 NFKB2 PPP2CB TBC1D10A ELOB NAA80 CCDC25 RNPEPL1 EXOC8 PDLIM5 SLC61A1 MRTFA PTPN21 SLC25A3 IMMP2L COQ2 DGKQ RPL14 SLC2A4RG ORAI1 FEM1B LHFPL2 TNFRSF1A MANBAL HIBCH LYSMD2 SIL1
